Paper: PMC5287109 (part 2 of 5)
Gene lists read by software from the paper's tables and supplementary files (Rummagene). Names were converted to human gene symbols, whatever the organism studied; row order is not kept.

Column: supp_gad.290940.116_Supplemental_Table_4.xls-list-RIESENBERG_MELANOMA_TNF_RESPONSE
Caption: Supplemental Material
Genes (225): ABTB1, ACOT7, ADAMTS1, ADAMTS5, ADAMTS9, ADAP1, ADGRE1, AOX1, APBA3, APOL3, ASPHD1, BCL3, BEX1, BIRC2, BIRC3, BMP2, BTBD16, C1QTNF1, C1R, C1S, C3, C5orf46, C6orf58, CCDC9B, CCL2, CCL20, CCL3L3, CCL5, CCN1, CD70, CD74, CD82, CD83, CDH19, CEMIP, CFB, CFLAR, CHST15, CLCF1, CLDN1, CNTNAP1, COL22A1, COL5A3, COXFA4L3, CRTAC1, CSF2, CTSS, CXCL1, CXCL10, CXCL2, CXCL8, CYB5R2, CYP4B1, DEPP1, DHX58, DKK1, DNER, DRAM1, DRC10, EBI3, ESM1, F3, FABP6, FAM167A, FCRLA, FDCSP, FLT3LG, FMNL3, FN1, FSTL3, GALNT18, GFPT2, GLIPR1, GSAP, HBEGF, HCAR3, HFE, HHEX, HLA-A, HLA-B, HMGA2, HSD11B1, ICAM1, ICAM4, IDO1, IFI27, IFI44, IFI44L, IFI6, IFIH1, IGFBP3, IGFN1, IKBKE, IL1A, IL1B, IL24, IL27RA, IL32, IL4I1, IL4R, IL6, IL7R, IRAK2, IRF1, IRF7, IRF9, ISG15, ITGA1, ITGA5, ITGB8, JAM2, JUNB, KRT6B, KRT7, KRT81, KYNU, LAMB3, LCP1, LIF, LMO2, LOX, LSAMP, MAFF, MAMLD1, MAN1C1, MAP1B, MAP3K8, MGLL, MMP1, MMP9, MSC, MT1G, MYOF, NAMPT, NCEH1, NEURL3, NFE2L3, NFKB1, NFKB2, NFKBIA, NFKBIE, NGFR, NLRP3, NPTX1, NR4A2, NRP1, NT5E, NTM, NUAK2, OAS1, OAS2, OAS3, OASL, OPTN, PARP10, PARP12, PARP14, PI3, PLA2G4C, PLAAT4, PLAUR, PMAIP1, PMEPA1, PNLIPRP3, PPP4R4, PSMB9, PTGS2, PTX3, RAB27B, RASSF4, RELB, RFTN1, RHBDF2, RIGI, RIPK2, RRAS, S100A3, SAA1, SCG5, SDC4, SEC14L5, SEMA3C, SERPINA1, SERPINB2, SERPINB8, SERPIND1, SERPINE1, SERTAD4, SHISA2, SLC15A3, SLC22A4, SLC25A24, SLC2A6, SOD2, SP100, SQOR, SRGN, STX11, TAFA3, TAP1, TAPBP, TCIM, TFPI, TGFBI, TGM2, THBS1, TLR7, TMEM132A, TMEM158, TNFAIP3, TNFRSF10B, TNFRSF11B, TNFRSF9, TNIP1, TNIP3, TRAF1, UBA7, UBD, VCAM1, VEGFC, WWC1, ZC3H12A, ZMIZ2, ZP4, ZSWIM4

Column: supp_gad.290940.116_Supplemental_Table_4.xls-list-AXL_PROGRAM
Caption: Supplemental Material
Genes (100): AIM2, ANGPTL4, ARHGEF2, AXL, BACH1, CADM1, CARD19, CD109, CD52, CD82, CDKN1A, CFB, CHI3L1, CIB1, CITED1, COL6A1, COL6A2, CRIP1, CTNNA1, CXCL8, DBNDD2, DDR1, DRAP1, ENO2, ERO1A, ESYT2, FGFRL1, FN1, FOSL1, FSTL3, GADD45A, GBE1, GEM, GLRX, GLRX2, GNB2, GPC1, HAPLN3, HPCAL1, IGFBP3, IL18BP, JMJD6, LCN2, LOXL2, LTBP3, MAP1B, MT2A, MTHFD2, NECTIN2, NGFR, NNMT, P4HA2, PDXK, PEA15, PFKFB4, PHLDA2, PLAUR, PLEC, PMAIP1, PPFIBP1, PPL, RAB36, RHOC, RIN1, S100A10, S100A16, S100A4, S100A6, SDC4, SEC14L2, SERPINE1, SESN2, SH3BGRL3, SLC16A3, SLC16A6, SLC22A4, SLC25A37, SLC2A1, SOD2, SPATA13, SPHK1, STRA6, TBC1D8, TCN1, TENT5A, TIMP1, TMEM45A, TMSB10, TMT1B, TNFRSF12A, TREM1, TRIM47, TRIML2, TUT7, TYMP, UBE2C, UBE2J1, UCN2, UPP1, ZYX

Column: supp_gad.290940.116_Supplemental_Table_4.xls-list-SALUBRINAL_SIGNATURE
Caption: Supplemental Material
Genes (93): ACYP1, ADSS1, AKNA, ALPK1, AMT, ASF1B, ASMTL, ATAD2, ATF3, BEX2, BGN, BIRC5, CACNA1H, CCNE2, CEACAM1, CENPM, CENPO, CENPU, CGB1, CHAC1, CHAC2, CHN2, CTLA4, DAZ4, DDIT3, DENND6B, DNASE2B, DTL, EFEMP2, ERCC6L, ETNK1, EXO1, FAM149A, FANCB, GAA, GASK1B, GHR, GINS4, GLRX, HASPIN, HCLS1, HELLS, HSD17B6, HTN1, ICA1, ID1, IFIT3, IGIP, INHBE, KIF11, KLHL3, LAMA5, LARP6, LIN7B, MAP2K6, MAP7D2, MCM10, MCM4, MST1, ODAD4, OMG, ORC1, PAICS, PCLAF, PKD1L2, PNCK, POLE2, PPIL6, PPM1M, RCAN1, RCOR2, RIMS3, RPS6KA2, RRM2, RSPH3, RTN4, SESN2, SIRT4, SLC67A1, SPC25, TCF12, TESMIN, TGFB2, TK1, TM4SF18, TMEM8B, TMPO, TOR3A, TPK1, TTLL1, WDR76, WNT5A, ZWINT

Column: supp_gad.290940.116_Supplemental_Table_1.xlsx-DMEM_v_MEM6_DMEM_up-TargetID
Caption: Supplemental Material
Genes (22): AMD1, ARRB1, B3GAT1, B4GALNT1, CBX1, CCDC28B, DNASE2B, HSPA1A, HSPA1B, HSPA5, ID2, MXD4, PLPP2, PPFIBP1, PPID, PRR3, PSMD3, ST3GAL3, SYT11, TGS1, TINF2, TRAFD1

Column: supp_gad.290940.116_Supplemental_Table_1.xlsx-DMEM_v_MEM6_DMEM_down-TargetID
Caption: Supplemental Material
Genes (102): ABL2, ADM2, AKNA, AKT3, ALDH1L2, AMH, ANGPTL4, ARHGEF2, ASNS, ATF3, ATF4, ATXN2L, BEST1, BIN3, CARS1, CBS, CCN1, CDH19, CEBPG, CHAC1, CHKA, CLIC4, CREB5, CTH, CXCL8, DDIT3, DDIT4, DDR2, DLX1, DUSP4, DUSP6, EFNB2, EGR1, EIF3CL, FAM107B, GADD45A, GDF15, GPT2, GRPEL2, HERPUD1, HINT3, IFRD1, INHBE, KHDRBS3, KLF4, LHX8, LIMCH1, MID1IP1, MSC, MTHFD1L, MTHFD2, MYLK, NCOA7, NFIA, NUPR1, ODC1, OSBPL10, OSBPL6, OSGIN1, PCK2, PDE4D, PHC2, PMAIP1, PMEPA1, PPM1M, PPP1R15A, PSAT1, PSMC3IP, PSPH, PTPDC1, RCAN1, RGMB, RND3, RNF41, SCRG1, SLC1A4, SLC1A5, SLC25A24, SLC38A2, SLC3A2, SLC7A11, SNTB1, SOWAHC, SPOCD1, SRXN1, STX11, TGFA, TGFBI, TMEM79, TNFRSF12A, TRIB3, TRMT13, TSC22D3, TUBE1, TXNRD1, UPF3B, VEGFA, WWTR1, XBP1, XPOT, YARS1, ZBED3

Column: supp_gad.290940.116_Supplemental_Table_1.xlsx-DMEM_v_MEM24_DMEM_up-TargetID
Caption: Supplemental Material
Genes (1280): AARS2, ABCB6, ABCC2, ABCC4, ABHD11, ABHD14A, ACAA1, ACACB, ACAD10, ACAD9, ACAT2, ACCS, ACD, ACLY, ACO2, ACOX3, ACSBG1, ACSF2, ACTR1B, ACY1, ACYP1, ADA, ADAM23, ADCK5, ADD3, ADI1, ADORA1, ADSL, AGAP3, AGTRAP, AKAP12, AKR7A3, ALAD, ALDH16A1, ALDH7A1, ALG9, ALKBH4, AMDHD2, AMOT, AMY1A, AMY1B, ANG, ANGPTL2, ANKRD16, ANKRD26, ANKRD33, ANKRD39, ANKRD9, ANKS1A, ANKS1B, ANLN, ANTKMT, ANTXR1, ANXA6, APEH, APH1B, APOBEC3F, APOLD1, APOO, ARHGEF16, ARHGEF6, ARL17B, ARL4C, ARMC6, ARMC9, ARNT2, ARRB1, ASAH1, ASAP3, ASB9, ASF1B, ASH2L, ASIC1, ASPM, ASXL1, ATAD2, ATAD3A, ATG3, ATL3, ATM, ATOX1, ATP10A, ATP10B, ATP2B4, ATP5F1D, ATP7B, ATRIP, AURKA, AURKB, B4GALNT1, B4GALT7, B9D1, BACE2, BAIAP2L1, BAIAP2L2, BARD1, BAX, BCAN, BCAP29, BCAS3, BCKDHA, BCKDHB, BCKDK, BCL11A, BCL2A1, BDH1, BIRC5, BIRC7, BLM, BLVRA, BNC2, BOK, BOLA2, BOP1, BPHL, BRCA1, BRD3OS, BRD9, BRI3BP, BSCL2, BTN3A2, BUB1, BUB1B, BZW2, C1QTNF6, C2CD5, CACHD1, CACNB3, CALD1, CALM3, CAMK2G, CAPN3, CAPS, CARHSP1, CBR3, CBR4, CBX1, CBX2, CCDC138, CCDC24, CCDC28B, CCDC34, CCDC77, CCDC88A, CCHCR1, CCNA2, CCNB1, CCNB2, CCND3, CCNE1, CCNE2, CCNF, CCNG1, CCNO, CCNQ, CD200, CD320, CD83, CDC16, CDC20, CDC25A, CDC25B, CDC25C, CDC45, CDC7, CDCA2, CDCA3, CDCA4, CDCA5, CDCA7, CDCA7L, CDCA8, CDK10, CDK12, CDK18, CDK2, CDK5, CDK5R1, CDK5RAP3, CDK9, CDKN3, CDT1, CEACAM1, CENPA, CENPE, CENPF, CENPH, CENPI, CENPK, CENPM, CENPN, CENPP, CENPQ, CENPT, CENPU, CEP104, CEP192, CEP295, CEP55, CEP78, CEP85, CERCAM, CHAF1A, CHAF1B, CHCHD10, CHCHD5, CHCHD6, CHD1L, CHEK1, CHMP6, CHRNA5, CHST12, CHST14, CHSY3, CHTF18, CINP, CIP2A, CKAP2, CKAP2L, CKLF, CKS2, CLCC1, CLN6, CLYBL, CNPY4, CNTNAP1, COA3, COMMD4, COMMD9, COMTD1, COPS6, COQ2, COQ3, CPN1, CPNE1, CPT1C, CPTP, CPVL, CRACD, CRTAP, CRYL1, CRYZ, CSE1L, CSPG4, CSTF3, CTCFL, CTLA4, CTNS, CTPS1, CTSA, CTSC, CTSK, CTSV, CTTN, CXCL1, CYB561A3, CYB561D2, CYB5A, CYB5R1, CYFIP1, CYP27A1, D2HGDH, DAAM2, DAB2, DARS2, DBN1, DBNL, DCK, DCLK1, DCPS, DCT, DCTN1, DCTPP1, DCXR, DDX11, DDX46, DEF8, DENND2B, DEPDC1, DEPDC1B, DERA, DESI1, DFFA, DGAT1, DGCR6, DGCR6L, DGKQ, DHCR24, DHFR, DHRS11, DHRS13, DIAPH3, DIPK1A, DIPK1B, DLGAP5, DLL3, DLX5, DNAJC17, DNAJC9, DNASE2B, DNM1L, DNMT1, DOCK10, DOCK7, DONSON, DPP7, DPYSL3, DSCC1, DSN1, DSTYK, DTL, DTWD2, DUSP22, DUT, DYNC1I1, DYNC2I2, E2F2, EBPL, ECHDC3, ECM1, ECT2, EDNRB, EED, EEF2K, EEF2KMT, EEIG2, EFNA4, EHBP1L1, EIF2B3, EIF3K, ELAC2, ELOVL1, ELOVL2, EMG1, EMILIN2, EML3, ENC1, ENG, ENOSF1, ENPP2, ENTREP3, EPHA3, EPHX2, EPS15L1, ERBB3, ERCC6L, ERGIC1, ERMP1, ESCO2, ESPL1, EXO1, EXOSC4, EZH2, F12, FAABTP, FABP5, FABP7, FAH, FAHD2A, FAHD2B, FAM162A, FAM167B, FAM174B, FAM177A1, FAM234A, FAM86B1, FAM89A, FANCB, FANCD2, FANCE, FANCG, FANCI, FANCL, FAR2, FARP1, FARSA, FASN, FBLN1, FBXL2, FBXL6, FBXL7, FBXO2, FCGR2A, FCRLA, FDFT1, FEN1, FGD1, FHL1, FHOD1, FIBP, FIGNL1, FKBP1A, FLII, FMNL2, FNBP1L, FNTB, FOXM1, FOXRED1, FOXRED2, FRMD6, FSD1, FSTL1, FUS, FUT8, FXYD6, FZD7, G6PC3, GAB2, GABRA5, GAD1, GALE, GALK1, GALNT11, GALT, GAMT, GAPDHS, GAS1, GATB, GBP2, GCA, GCAT, GCDH, GCNT2, GCNT3, GCSH, GDPD5, GEMIN4, GGCT, GGH, GINS2, GINS3, GINS4, GJB1, GLDC, GLIPR2, GLMN, GMNN, GMPPA, GMPPB, GMPR, GNPTAB, GNPTG, GOLM1, GOSR2, GPI, GPM6B, GPR37, GPS1, GPSM2, GRAMD1A, GRAMD4, GSS, GSTA4, GSTM1, GSTM2, GSTM4, GSTO1, GSTZ1, GTF3C6, GTSE1, GYG2, HACL2, HADH, HAGHL, HAS2, HAUS1, HAUS4, HAUS7, HAUS8, HCFC1R1, HDHD3, HELLS, HERC2, HES6, HEXD, HIBCH, HIGD2A, HINT2, HJURP, HMBS, HMGB2, HMGN2, HMGN3, HMGN5, HMMR, HNRNPA2B1, HNRNPAB, HNRNPD, HNRNPU, HOMER2, HPGD, HPS1, HPS4, HSBP1, HSD17B11, HSDL2, HSPA14, HSPA2, HSPA6, HSPB8, HYAL2, IAH1, ICAM3, IDE, IDH2, IDH3G, IFI27L1, IFI27L2, IFI44, IFNAR2, IFT122, IFT38, IGFBP4, IGFBP5, IGSF11, IGSF3, IKBIP, IMPA2, INCENP, INF2, INO80B, INPP4B, INTS1, IPO4, IPO9, IRF4, IRX6, ISM1, ISOC2, ITFG2, ITGA9, ITGB1BP1, ITGB3BP, ITPKA, ITPKB, ITSN1, IVD, IVNS1ABP, JADE2, KANK1, KAT2B, KATNB1, KCNIP3, KCNN2, KCTD12, KDELR3, KDM1A, KHSRP, KIF11, KIF14, KIF15, KIF17, KIF1C, KIF20A, KIF22, KIF23, KIF2C, KIF4A, KIFC1, KLF15, KLHDC4, KLRG1, KNTC1, KRABD3, KREMEN2, KRT27, KRTAP19-1, KYAT1, LAMA1, LAPTM4B, LDHA, LFNG, LGALSL, LGMN, LHPP, LIG1, LIX1L, LMF2, LMNB1, LMNB2, LOC730098, LONRF1, LPCAT3, LPCAT4, LRATD2, LRP8, LRR1, LRRC20, LRRC3, LRRC45, LRRCC1, LRRFIP2, LRRK2, LSAMP, LSM5, LSS, LUM, LXN, LYPLA1, LYRM2, LZTS1, MAD2L1, MAGED1, MAGED2, MAGEE1, MAP3K11, MAP3K6, MAP4K2, MAP7, MAPK12, MAPK3, MAPK7, MAPKAPK3, MARCKSL1, MATK, MC1R, MCCC1, MCM10, MCM2, MCM3, MCM4, MCM5, MCM6, MCM7, MCM8, MCOLN1, MCOLN2, MCRS1, MED12, MED22, MED25, MELK, MELTF, MERTK, METRN, METTL1, METTL9, MFAP3L, MGMT, MICAL1, MIPEP, MITF, MLANA, MLLT11, MLPH, MLST8, MMACHC, MND1, MNS1, MOB3B, MOCS1, MOV10, MPP2, MPST, MRE11, MREG, MRPL11, MRPL12, MRPL15, MRPL17, MRPL20, MRPL23, MRPL41, MRPS26, MSH2, MSH6, MSI2, MSRB1, MSTO1, MT1F, MTFMT, MTFP1, MTFR1, MTFR2, MTHFD1, MTMR4, MTX1, MUTYH, MYB, MYO10, MYO19, MYO9B, NAA38, NAE1, NAGLU, NAGPA, NAP1L1, NAP1L4, NAPRT, NARF, NARS2, NASP, NAV2, NBL1, NCALD, NCAPD2, NCAPD3, NCAPG, NCAPG2, NCAPH2, NCKAP5, NDC80, NDST2, NDUFA3, NDUFA7, NDUFAF3, NDUFB10, NECAB3, NEDD9, NEK2, NFE2L3, NHERF1, NHLRC3, NICN1, NIN, NIT2, NLGN1, NME4, NMRAL1, NPAT, NPHP1, NPM3, NQO2, NRBP2, NRP2, NRROS, NSFL1C, NSMCE1, NSMCE4A, NT5C, NT5DC2, NTHL1, NUDT1, NUDT14, NUDT18, NUDT2, NUDT22, NUDT6, NUF2, NUP155, NUP205, NUP93, NUSAP1, NXNL1, OAS2, OAS3, OCA2, OGDHL, OGFRL1, OIP5, OLFM1, OMA1, OR7A5, ORC6, OSBPL1A, OSBPL5, OSGEP, P2RX6, P3H3, PABIR2, PACSIN3, PAFAH1B3, PAICS, PALLD, PAM16, PANX1, PAQR4, PAQR8, PARD6G, PARP1, PARVB, PAXIP1, PBK, PCBP4, PCDH7, PCLAF, PCNA, PCOLCE2, PCSK7, PCYOX1L, PCYT2, PDCD5, PDCL3, PDE3A, PDGFD, PDIA5, PDK3, PDLIM7, PDSS1, PEMT, PFKFB4, PFKL, PFKM, PGAM5, PGM1, PGP, PHACTR1, PHF19, PHF23, PHKB, PI15, PIGB, PIGQ, PIGU, PIK3C2B, PIK3R2, PIMREG, PIP4P2, PIR, PKIA, PKMYT1, PKN3, PKNOX2, PLA1A, PLA2G4A, PLAAT1, PLCG1, PLCG2, PLEKHG3, PLEKHH1, PLEKHO2, PLK1, PLK4, PLOD2, PLP1, PLS3, PLSCR1, PLSCR3, PLXNA1, PLXNC1, PMF1, PML, PMPCA, PNKD, PNKP, POC1A, PODXL2, POGLUT3, POLA1, POLA2, POLD1, POLE2, POLQ, POLR2I, POLR3G, POLR3K, POLRMT, POMGNT1, POP1, POP5, PPA2, PPAN, PPEF1, PPFIBP2, PPIC, PPM1H, PPP1CB, PPP2R2D, PRAG1, PRC1, PRIM1, PRKCH, PRKCZ, PRKD3, PRMT1, PRMT2, PRMT6, PRMT7, PROCR, PRORP, PRPS2, PRR11, PRR5, PSEN2, PSG4, PSIP1, PSMA2, PSMB10, PSMB6, PSMC3, PSMD1, PSMD3, PSME3, PSRC1, PTGES2, PTGFRN, PTRH1, PTTG1, PUSL1, PYCARD, PYCR3, QDPR, QPRT, RAB17, RAB27A, RAB38, RACGAP1, RAD51AP1, RAD51D, RAD54L, RAI14, RANBP1, RAP2A, RBBP9, RBL1, RBPMS2, RCAN3, RDH13, RECQL4, REEP6, RENBP, RER1, RFC2, RFC3, RFC4, RFC5, RFPL2, RFX5, RFXANK, RGL1, RGS1, RGS12, RGS20, RHBDF2, RHOJ, RHOT2, RIPK4, RLBP1, RMI1, RMND5B, RNASEH2A, RNF144A, RNF19A, RNF213, RNF31, RNPEP, ROPN1, ROPN1B, RPL13, RPL14, RPL36, RPP21, RPS26, RPS6KA4, RPS6KA5, RPUSD3, RRBP1, RRM1, RRM2, RRP7A, RTN4, RTP4, RTTN, RUMY4, RUSC1, SAAL1, SACK1D, SACK1H, SACS, SARS2, SCARB1, SDHAF3, SELENBP1, SELENOM, SEMA4F, SEMA5A, SEMA6A, SERINC5, SESTD1, SETDB2, SGCD, SGK3, SGO1, SGO2, SGSH, SGSM2, SH3GLB2, SHCBP1, SHMT1, SHPK, SIDT2, SIGMAR1, SIRPA, SKA1, SKP2, SLAIN1, SLC11A2, SLC15A4, SLC19A1, SLC19A3, SLC22A17, SLC24A5, SLC25A1, SLC25A10, SLC25A11, SLC25A13, SLC25A15, SLC25A23, SLC25A40, SLC25A6, SLC26A4, SLC27A3, SLC29A1, SLC29A4, SLC2A1, SLC2A4RG, SLC2A6, SLC33A2, SLC35B2, SLC35F1, SLC37A4, SLC38A10, SLC39A10, SLC39A8, SLC45A2, SLC47A1, SLC4A2, SLC68A1, SLC71A2, SLX1A, SLX4, SMAD6, SMC2, SMC4, SMPD2, SMPDL3A, SMUG1, SMYD3, SNRNP25, SNRNP35, SNRNP70, SNRPA, SNX10, SNX5, SNX7, SNX8, SORBS1, SORD, SORT1, SOX10, SOX18, SOX9, SPACA6, SPAG5, SPARC, SPATS1, SPC24, SPC25, SPDL1, SPG7, SPIDR, SPIN4, SPIRE2, SPR, SPRYD4, SRBD1, SRGN, SRI, SRM, SRPX, SRSF2, SRSF7, SS18L1, SSBP4, SSX1, SSX3, ST3GAL4, ST3GAL6, ST6GAL1, ST6GALNAC4, ST8SIA1, ST8SIA2, STARD5, STAT1, STAU2, STEAP1, STIL, STK25, STK39, STMN1, STOM, STOML1, STRADB, STUB1, STX7, STXBP6, SUCLG1, SUCLG2, SULT1A1, SULT1A2, SULT1A4, SUMF1, SUMO2, SUV39H1, SYNGR1, TACC3, TAF1C, TAF6L, TARBP1, TAX1BP3, TBC1D10B, TBC1D14, TBC1D16, TBC1D31, TBC1D7, TBCB, TBCD, TBL3, TCF25, TCIRG1, TCN1, TDO2, TDRD7, TEAD2, TEAD4, TESK2, TFAP2A, TFB1M, TFF3, TGM2, THOC3, TIGD5, TIMELESS, TIMP2, TIPE1, TIPIN, TK1, TLE5, TLE6, TLNRD1, TM4SF18, TMC6, TMED1, TMEM106C, TMEM109, TMEM120A, TMEM128, TMEM131L, TMEM132A, TMEM140, TMEM141, TMEM14A, TMEM160, TMEM175, TMEM177, TMEM201, TMEM237, TMEM44, TMEM50B, TMEM54, TMEM97, TMEM98, TMOD2, TMPO, TMSB15A, TMTC4, TNFAIP3, TNFRSF14, TNFRSF21, TNFSF12, TNS1, TOMM40L, TOP1MT, TOP2A, TOR3A, TP53TG3, TPCN2, TPD52, TPI1, TPX2, TRADD, TRAF3IP2, TRAP1, TRAPPC2L, TRIM28, TRIM51, TRIM63, TRIOBP, TRIP10, TRIP13, TRMT2A, TROAP, TRPM1, TRPT1, TRPV2, TSPAN10, TSPAN14, TSPAN3, TSPAN6, TSPO, TTC12, TTC31, TTF2, TTK, TTYH2, TTYH3, TUB, TUBA1A, TUBA3D, TUBB, TUBB3, TUBG1, TUBG2, TUBGCP5, TUBGCP6, TYMS, TYRO3, TYRP1, TYSND1, UAP1L1, UBAC2, UBASH3B, UBE2C, UBE2T, UBL7, UBXN11, UBXN2A, UCK2, UCKL1, UFSP1, UGCG, UHRF1, UNC45A, UNG, UNK, UNKL, UROD, USP1, USP13, USP48, USP5, VARS1, VCP, VEGFB, VEPH1, VLDLR, VPS16, VPS25, VPS26B, VPS28, VRK1, VWA8, VWF, WDFY1, WDFY2, WDR4, WDR55, WDR77, WDR81, WDR90, WDR91, WEE1, WFDC1, WFS1, WRAP53, XPNPEP1, XRCC1, XRCC3, XYLB, YIF1A, YIF1B, ZDHHC12, ZDHHC16, ZFAND2B, ZFYVE16, ZFYVE19, ZGPAT, ZMYM3, ZMYND19, ZMYND8, ZNF480, ZNF518B, ZNF589, ZNF688, ZNF689, ZNF703, ZNF823, ZNRD2, ZWILCH, ZWINT

Column: supp_gad.290940.116_Supplemental_Table_1.xlsx-DMEM_v_MEM24_DMEM_down-TargetID
Caption: Supplemental Material
Genes (1128): AAK1, ABCB9, ABCF2, ABHD4, ABL2, ABLIM1, ABRAXAS2, ABTB2, ACBD3, ACP1, ACVR1, ACVR2A, ACYP2, ADAM9, ADAP2, ADGRE2, ADM2, AFAP1L2, AFF3, AFG2B, AFTPH, AGA, AGO3, AHI1, AHNAK, AHR, AKAP17A, AKAP8L, AKIRIN1, AKIRIN2, ALCAM, ALDH1A2, ALDH1L2, ALG11, ALG2, ALKBH1, AMH, AMMECR1, AMY2A, ANGPTL4, ANKHD1, ANKRD10, ANKRD11, ANKRD13C, ANKRD49, ANO6, ANXA1, ANXA10, ANXA2, AP4E1, APOM, ARF4, ARHGAP12, ARHGAP23, ARHGEF1, ARHGEF2, ARID3B, ARID4B, ARID5B, ARL13B, ARL5B, ARL8B, ARL9, ARMCX3, ARMCX6, ARPC2, ARRDC2, ARRDC3, ARRDC4, ARSG, ASB3, ASB6, ASNS, ASPHD1, ASS1, ATAD1, ATF3, ATF4, ATF5, ATG12, ATG16L1, ATG4B, ATP1B1, ATP2C1, ATP6V0A2, ATXN1, ATXN2L, AVPI1, AVPR2, AXIN1, AXL, BASP1, BBC3, BCCIP, BCL10, BCL3, BCL6, BCL7C, BCORL1, BDNF, BEND7, BEST1, BEX1, BEX2, BIRC2, BLOC1S2, BMAL1, BMI1, BNIP1, BRF2, BRPF3, BRSK1, BRWD1, BSPH1, BTG1, BTN2A1, BUD31, BZW1, CACNA1H, CACNA1S, CADM1, CADM4, CALCOCO2, CALN1, CAMK2N1, CARD10, CARD16, CARS1, CASP4, CAV1, CAVIN1, CBFB, CBLB, CBLL1, CBS, CBX4, CCDC66, CCN2, CCNB1IP1, CCND1, CCND2, CCNT1, CCPG1, CD55, CD96, CDC14A, CDH19, CDH2, CDK13, CDK7, CDKL3, CDKN1A, CDKN2AIP, CDKN2B, CEBPA, CEBPB, CEBPG, CELSR3, CERS5, CFH, CGN, CHAC1, CHD9, CHGB, CHIC2, CHKA, CHMP4B, CHORDC1, CHRM3, CHST3, CIRSR, CITED2, CLCF1, CLDN15, CLIC4, CLIP2, CLIP4, CLK1, CLK3, CLRN1, CMKLR2, CMTR2, CNBP, CNIH1, COG3, COL5A3, COL7A1, COX19, CPEB1, CPEB2, CPEB3, CPEB4, CRABP2, CRBN, CREBBP, CRK, CRTAC1, CRTC2, CRY1, CRY2, CSGALNACT1, CSNK2A1, CSNK2A2, CSRNP1, CSRNP2, CSRP1, CSTF1, CSTF3, CTDSP2, CTH, CTNNA1, CTNNAL1, CUTA, CUX1, CWC22, CXADR, CXCL8, CYB5D1, CYP26B1, CYP4F11, DAGLB, DBNDD2, DCAF10, DCAF7, DCBLD2, DCP1A, DCUN1D3, DDAH1, DDIT3, DDIT4, DDR2, DDX17, DDX39A, DDX3X, DDX43, DEDD2, DENND4C, DENND5B, DGKD, DHDH, DKK1, DLC1, DLG5, DLX1, DMPK, DMTN, DMWD, DNAJB1, DNAJB2, DNAJB4, DNAJB6, DNAJB9, DNAL4, DNTTIP1, DOCK3, DOHH, DPF2, DPP8, DPYD, DRG1, DUSP10, DUSP4, DUSP5, DYNLT3, DYRK1A, DYRK3, E2F5, EAF1, EAPP, EFNA1, EFNB2, EGR1, EGR2, EGR3, EHD1, EIF1, EIF1B, EIF2B2, EIF4A2, EIF5, ELK1, ELOB, ELOVL4, ELP4, EMC1, ENTPD3, EP300, EPAS1, EPB41L4A, EPRS1, ERRFI1, ESPNL, ESRP1, ESS2, ETS2, EXOSC6, EXT1, EYA2, EZR, FAM153A, FAM167A, FAM171A1, FAM193A, FAM91A1, FAT1, FBRS, FBXO11, FBXO28, FBXO8, FES, FGF9, FLRT2, FLVCR2, FNBP4, FNDC3A, FNIP1, FOS, FOSB, FOSL1, FOSL2, FOXC1, FOXO1, FOXO3B, FRRS1, FSCN1, FST, FXR2, FYN, FYTTD1, FZD6, GABARAPL1, GABPB1, GABPB2, GABRE, GAD1, GADD45A, GADD45B, GAR1, GATAD1, GBE1, GCGR, GCNA, GCSAM, GDF15, GEM, GFPT1, GGNBP2, GGPS1, GJC2, GLCCI1, GLS, GNA12, GNG11, GNG5, GNL3, GNPNAT1, GOLGB1, GOLPH3L, GORAB, GORASP2, GOSR1, GOT1, GPBP1, GPC6, GPER1, GPHRA, GPN2, GPRASP2, GPRC5A, GPT2, GRB10, GRB2, GREM2, GSDMB, GSPT2, GSTM3, GSTO2, GTF2B, GTF2H1, GUCA1B, H1-2, H2AC18, H2AC19, H2AC20, H2AC25, H2AC6, H2AC7, H2BC12, H2BC21, H2BC5, H3C4, H4C5, H4C8, HAS3, HAX1, HBEGF, HBP1, HCCS, HERC4, HERPUD1, HES4, HIF1A, HINFP, HIVEP1, HLA-E, HMGA1, HMGA2, HNRNPDL, HNRNPH1, HNRNPH3, HOXC13, HOXC6, HRK, HSPA13, HSPA5, HSPD1, HYCC2, HYDIN, IARS1, IDS, IER2, IER5L, IFIH1, IFRD1, IFT20, IGFBP3, IGFBPL1, IKZF3, IL11, IL21R, IL24, IL4R, IL7R, ING1, INHBE, INPP1, IRF1, IRF2BP2, IRS1, IRS2, IRX1, IRX4, ITGA3, ITGB1, ITGB2, ITPRIP, JADE1, JAGN1, JMJD1C, JMJD6, JMY, JPH1, JPH2, JPH3, JUN, JUNB, JUND, KCNF1, KCNG1, KCNH8, KCNMA1, KCTD13, KCTD5, KDM5B, KDM7A, KHDC4, KHDRBS3, KHNYN, KIDINS220, KIZ, KLF10, KLF12, KLF4, KLF5, KLF6, KLF9, KLHL2, KLHL20, KLHL28, KLK6, KMT5B, KPNA1, KPNA4, KRT10, KRT80, KRT81, KRT86, KYNU, LARP1B, LARP6, LATS2, LBH, LCOR, LEAP2, LEMD1, LEMD2, LEMD3, LETMD1, LGALS7B, LGALS8, LHFPL2, LHFPL6, LHX8, LIMCH1, LMAN1, LMO4, LMTK1, LONRF2, LRBA, LRIG2, LRRC1, LRRC37B, LSM8, LTBP2, LTN1, LTO1, LY6G5C, LYPD1, LYRM1, LZTFL1, MAD1L1, MAFF, MAMLD1, MAN1A2, MAP1LC3B, MAP2K3, MAP2K4, MAP3K14, MAP3K3, MAP4, MAPKAPK2, MATCAP2, MATR3, MBNL2, MCFD2, MCL1, MCOLN3, MCPH1, MED1, MED10, MED27, MED29, MEF2A, MEF2D, METTL2A, MEX3A, MEX3B, MEX3C, MFAP3, MID1IP1, MIDN, MIX23, MKLN1, MKNK2, MMP23B, MMP25, MNAT1, MOS, MOSPD1, MR1, MRFAP1L1, MRPL43, MRPS22, MRPS31, MSC, MSL2, MSMO1, MSX2, MTF1, MTHFD2, MTHFD2L, MTMR11, MTMR9, MTO1, MTRF1, MTRR, MTX3, MXD1, MYOF, MZF1, N4BP2L2, NAA60, NACA2, NAMPT, NAPB, NBEA, NCOA3, NCOA7, NECTIN3, NEDD4, NEK11, NFAT5, NFE2L2, NFIL3, NGDN, NGRN, NHS, NIPAL1, NIPBL, NKAP, NME7, NMNAT2, NNMT, NOL9, NOTCH2, NPAS3, NPSR1, NPTX1, NPY5R, NR0B1, NR1D2, NR2F1, NR3C1, NR4A2, NRIP3, NRP1, NT5C2, NUFIP1, NUMB, NUP58, NUPR1, OGFOD1, ONECUT1, ONECUT2, OR11H1, OSBP, OSBPL10, OSBPL3, OSBPL6, OSGIN1, OSGIN2, OTUD1, OVGP1, P2RY11, PABPC5, PANX2, PARP14, PARP6, PARP8, PCF11, PCK2, PCNX1, PCSK1, PDE4B, PDE4D, PDE6G, PDGFA, PDLIM4, PDRG1, PDXK, PEA15, PEDS1-UBE2V1, PELI1, PER2, PEX13, PGS1, PHC2, PHF2, PHF21A, PHF21B, PHF5A, PHGDH, PHLDA1, PHLDA2, PIBF1, PILRA, PIM3, PIP4P1, PKD1, PLA2G4C, PLCB1, PLGLB1, PLPBP, PLPP7, PLRG1, PMAIP1, PMEPA1, PNISR, PNRC2, POFUT2, POLR1B, POLR1H, POLR2A, POLR3A, POLR3D, POU4F1, PPBP, PPP1R12A, PPP1R13B, PPP1R13L, PPP1R15A, PPP1R15B, PPP1R16A, PPP1R18, PPP1R3F, PPP1R9A, PPP2R2A, PPP3CA, PPP3R1, PPP4R1, PPTC7, PRELID3A, PREPL, PRICKLE2, PRKAB1, PRKAB2, PRKACB, PRKAR1A, PRKCB, PRKCI, PRNP, PRPF38A, PRPF38B, PRPF6, PRR15L, PSAT1, PSMC4, PSPC1, PSPH, PTBP2, PTPDC1, PTPN12, PTPN2, PTPRE, PTPRK, PTPRN, PTRH2, PUM1, PYCR1, RAB21, RAB3GAP2, RAB5A, RAB7B, RABGGTB, RABL3, RAE1, RALGPS2, RAMAC, RANBP6, RAP1GAP2, RAPH1, RARA, RASA1, RASSF1, RASSF5, RBBP5, RBM18, RBM34, RBM4, RBM42, RBM47, RBPJ, RCAN1, RDH10, RDH5, REG3G, RELB, REPS2, RFPL4A, RFX1, RGMB, RGS2, RHBDD1, RHOB, RIOK3, RLF, RND3, RNF114, RNF121, RNF180, RNF41, RNF6, RNGTT, RNPS1, RO60, RP9, RPAP2, RPF2, RPL17, RPL28, RPL36AL, RPL37, RPL9, RPS19BP1, RPS6KA3, RRAGB, RRM2B, RRN3, RSF1, RSL24D1, RSPH3, RTL9, RTN3, RUNDC3B, RUNX1, RUNX2, RUNX3, RYBP, S100A10, S100A13, S100A16, SACK1F, SALL1, SAP18, SAP30BP, SAV1, SCG2, SCG5, SCNM1, SCRG1, SDC1, SDC2, SDC4, SEC22B, SEC24A, SEC24D, SEC31A, SEH1L, SEL1L3, SERF2, SERP1, SERPINB8, SERPINH1, SERTAD1, SERTAD2, SERTAD3, SESN2, SETBP1, SETD5, SETX, SF3A1, SFPQ, SH2D5, SH3BGRL3, SIAH2, SIGIRR, SIK3, SIKE1, SIPA1L3, SIRT1, SIRT4, SIX4, SLC17A7, SLC19A2, SLC1A5, SLC22A23, SLC22A5, SLC25A24, SLC25A25, SLC25A3, SLC25A4, SLC2A14, SLC2A3, SLC31A1, SLC38A2, SLC3A2, SLC44A3, SLC4A7, SLC5A10, SLC7A11, SLC8A2, SLC9A5, SLC9A8, SLCO3A1, SLFN11, SLFN5, SLIT2, SLTM, SLU7, SMAP1, SMG1, SMOX, SNAPC1, SNIP1, SNRNP40, SNTB1, SNW1, SNX16, SNX22, SNX24, SOCS2, SON, SORBS3, SORCS1, SOST, SOX8, SP2, SPATA31C1, SPATS2L, SPHK1, SPOCD1, SPRN, SPRR1A, SPRR2D, SPRR2F, SPRY2, SPRY4, SPTLC3, SPTY2D1, SRP54, SRPRA, SRXN1, ST3GAL1, ST7L, STAMBPL1, STC1, STK26, STK38, STK40, STRC, STRN, SUPT4H1, SURF4, SYF2, SYNJ1, SYP, SYT15, TAF12, TAF13, TAF7, TANK, TAPT1, TARS1, TBC1D20, TBC1D23, TBC1D24, TBC1D3F, TBCC, TBL2, TCEA1, TCERG1L, TCP10L, TDG, TEF, TENT5A, TES, TFB2M, TGFBI, TGIF1, TICAM2, TIMM44, TJP1, TLK1, TMED5, TMEM151A, TMEM158, TMEM167B, TMEM185A, TMEM209, TMEM217, TMEM222, TMEM39A, TMEM41B, TMEM79, TMEM89, TMEM91, TMEM97, TMF1, TMLHE, TNC, TNFRSF10B, TNFRSF12A, TNFRSF19, TNFSF13B, TNPO1, TNRC6A, TOB1, TOGARAM1, TOP1, TOR1AIP2, TOX2, TP53BP2, TP53INP2, TP53RK, TPD52L2, TRAPPC6B, TRIAP1, TRIB3, TRIM25, TRIM38, TRIM39, TRIM4, TRIM5, TRIM56, TRIM61, TRIM66, TRIM73, TRIM8, TRIM9, TRMT10B, TRMT13, TRPM8, TSC22D1, TSC22D2, TSC22D3, TSHZ3, TSPYL2, TSPYL6, TTC14, TTC32, TTLL3, TTYH1, TUBA4A, TUBB2B, TUBE1, TUG1, TUSC2, TUSC3, TUT7, TVP23B, TXNIP, TXNL4B, TXNRD1, U2AF1, UBA52, UBC, UBE2A, UBE2D2, UBE2H, UBE2K, UBE2W, UBLCP1, UBR4, UBXN2B, UBXN7, UFM1, UGDH, UGT1A3, UPK1A, UPP1, USP36, UTP14C, UTY, UXT, VAMP2, VCY, VEGFA, VEZF1, VHL, VPS13B, VPS4B, WAC, WAPL, WARS1, WDR20, WDR25, WDR45, WDR73, WHAMM, WHR1, WIPI2, WNK4, WTAP, WWC3, WWTR1, XBP1, XPOT, YAP1, YARS1, YJU2B, YOD1, YPEL4, YPEL5, YTHDC1, ZBTB11, ZBTB20, ZBTB21, ZBTB34, ZBTB38, ZBTB48, ZBTB7A, ZBTB8A, ZCCHC8, ZDHHC11, ZDHHC18, ZFAND2A, ZFAND3, ZFP36, ZFP36L1, ZHX2, ZIC2, ZMAT5, ZMIZ2, ZMYM2, ZMYM4, ZMYM5, ZNF12, ZNF134, ZNF14, ZNF143, ZNF175, ZNF177, ZNF200, ZNF222, ZNF264, ZNF331, ZNF365, ZNF398, ZNF419, ZNF425, ZNF426, ZNF430, ZNF473, ZNF557, ZNF585A, ZNF608, ZNF621, ZNF622, ZNF626, ZNF627, ZNF644, ZNF669, ZNF721, ZNF75A, ZNF75D, ZNF766, ZNF77, ZNF777, ZNF791, ZNF800, ZNF875, ZNF91, ZPR1, ZRANB2, ZSCAN16, ZSWIM4, ZSWIM6, ZYX
